Paper: PMC12892798 (part 2 of 2)
Gene lists read by software from the paper's tables and supplementary files (Rummagene). Names were converted to human gene symbols, whatever the organism studied; row order is not kept.

Column: 13059_2025_3846_MOESM2_ESM.xlsx-S5_ColonCancer_-_weighted-Signature_25
Genes (50): ITGB1, LGALS9, TEAD1, BCL2L1, IL12A, KRAS, MAML1, ERBB2, NFKB1, JAK1, RELA, NFE2L2, STAT3, BRD4, INSR, XBP1, CLCA1, CDH1, CD276, STAT5A, PTK2, IFNGR1, SERPINA1, MYC, EPCAM, TCF7L2, SHARPIN, EGFR, EPHB4, LRP5, MUC2, MET, PKM, SRPRB, BAK1, BAX, TAPBP, SPRY2, YAP1, CDKN1B, AKT1, CREBBP, IL1R2, STAT6, HDAC1, LMNA, SRC, TAP2, CTNNB1, IDH1

Column: 13059_2025_3846_MOESM2_ESM.xlsx-S5_ColonCancer_-_weighted-Signature_26
Genes (50): TAPBP, PRKCA, PKM, EGF, CREBBP, ITGB1, CXCR5, NFE2L2, MAML1, WNT3, RB1, LMNA, HDAC3, AKT1, KIR2DL4, TBX10, SMAD2, IFITM1, IGF1R, LRP5, IL12B, TBX3, TGFBR2, PROX1, EPHB4, SRPRB, RELA, YAP1, IFNAR1, LGR6, SPRY2, HIF1A, JAK1, PTK2, BRD4, CDKN1B, PIK3CA, CD276, BMI1, CCND1, ICAM3, ATR, NCR1, DIABLO, ASCL2, TGFBI, TGFBR1, KLRC1, BST2, ERBB2

Column: 13059_2025_3846_MOESM2_ESM.xlsx-S5_ColonCancer_-_weighted-Signature_27
Genes (50): NFKB1, LRP1, FASLG, CDKN1B, CCR6, TMEM59, JAK1, MET, CREBBP, CTNNB1, IFNGR2, ERBB2, IGF1R, BRD4, ICAM2, STAT6, JUN, ERBB3, RELA, BAK1, AXIN2, YAP1, LRP5, IRF3, VSIR, ASCL2, AKT1, LAMB3, INSR, STAT3, PTK2, MARCO, PRF1, TGFBR3, PRKCA, ITGB1, CDK4, EPCAM, EPHB4, IL23A, NOTCH1, HDAC1, CDH1, LGALS9, PDCD1, IFNAR1, FGFR3, CDK6, IFNGR1, TAPBP

Column: 13059_2025_3846_MOESM2_ESM.xlsx-S5_ColonCancer_-_weighted-Signature_28
Genes (50): FGFR1, EPHB4, BMP1, TNFSF10, ICAM2, SOX2, PROX1, ERBB3, CDKN1B, ERBB2, FGFR3, LGR5, TP53, STAT6, FGFR2, PTK2, CXCL12, INSR, JUN, SOD2, CCR6, EPHA4, IL17A, PGF, CDCA7, IL23A, IGF1R, IFNGR2, CDH5, CDK6, TGFBR3, TLR9, TAPBP, TMEM59, TGFB3, LGALS9, VEGFB, DNMT3A, SMOC2, BCL2, STAT5A, NFKB1, EGFR, FCER2, RET, RGMB, RORC, ASCL2, IRF3, PPARGC1A

Column: 13059_2025_3846_MOESM2_ESM.xlsx-S5_ColonCancer_-_weighted-Signature_29
Genes (47): CCR2, CD27, TMEM59, KRAS, BMI1, PIK3CG, KLF2, CD79A, XBP1, SRPRB, PDK1, IFNGR2, IL6R, TMEM37, JAK1, XCR1, MZB1, STAP1, MLH1, HIF1A, IFNAR2, SIGLEC1, ICAM3, POU2AF1, INSR, TNFRSF17, TAPBP, TGFB1, CD40, FCRL5, VEGFB, VSIR, TNFRSF13C, ICAM2, BCL2L1, CD79B, RAF1, IL5RA, IRF4, IFNAR1, CDKN1B, GZMB, ATM, CD19, NFE2L2, PECAM1, DERL3

Column: 13059_2025_3846_MOESM2_ESM.xlsx-S5_ColonCancer_-_weighted-Signature_30
Genes (50): BIRC5, MLH1, CCNB1, IRS1, YAP1, DIABLO, CDK2, ESCO2, BAK1, PTK2, HRAS, TAP1, SPRY2, BUB1, MKI67, ATR, TAP2, NFKB1, LMNA, EGFR, TEAD1, MYBL2, WNT3, CHEK2, BRD4, FOXM1, PKM, AKT1, NFE2L2, NOS3, SRPRB, HDAC1, MET, MAML1, EPHB4, BRCA1, KRAS, CTNNB1, MYC, RAF1, ASCL2, AURKB, CDCA7, CHEK1, EZH2, CDKN1B, PLK1, SMAD2, AURKA, TEAD4

Column: 13059_2025_3846_MOESM2_ESM.xlsx-S6_ColonCancer_-_unweighted-Signature_1
Genes (50): CCR1, CD14, FCGR2A, CD276, ENG, MSR1, TGFBR1, MRC1, GPX3, HIF1A, LRP1, ITGAM, CSF1R, ICAM1, ITGAX, LYZ, MMP9, CCL2, CD40, CXCL8, TLR2, ITGB1, S100A9, ITGB2, IL1B, MAFB, CD83, CYBB, ITGA5, PKM, CEBPB, MARCO, CXCR4, SPP1, SERPINA1, FCGR3A, C1QC, TNFRSF9, DUSP1, NRP1, CXCL5, IFNGR2, HAVCR2, CSF1, TMEM37, IL4I1, TGFB1, MMP12, TBK1, THBD

Column: 13059_2025_3846_MOESM2_ESM.xlsx-S6_ColonCancer_-_unweighted-Signature_2
Genes (50): IDH1, CD3G, PDGFC, NFKB1, NOS3, CD276, KLRC1, VTN, CD244, HRAS, CDK4, BRD4, HIF1A, MTOR, BCL2L1, KRAS, RAF1, SHARPIN, HDAC1, CA7, MAP2K1, CXCR2, MYC, CD1C, CCND1, YAP1, SMAD2, CDK6, NFE2L2, LDHA, CCR3, TBK1, SELL, CD70, KITLG, NRAS, LGALS9, HDAC3, FLI1, CXCL16, CD207, AKT1, DIABLO, CTNNB1, RELA, CCL26, JAK1, PKM, PTK2, LMNA

Column: 13059_2025_3846_MOESM2_ESM.xlsx-S6_ColonCancer_-_unweighted-Signature_3
Genes (50): NRAS, PKM, HAVCR2, TMEM59, PKIB, XBP1, IDH1, CX3CR1, BCL2L1, ITGB1, TGFBR1, CEBPB, TBX3, EPCAM, RELA, BRD4, LMNA, CTNNB1, MAP2K1, CDKN1A, PTK2, CA9, PLOD2, KRAS, LAMB3, CD70, VEGFB, TNFRSF13B, YAP1, KDR, IFNAR1, LDHA, TCF7L2, CDH1, CEACAM1, NFE2L2, HDAC1, NEDD4, FZD7, JAK1, SMAD2, KITLG, PDK1, CDK6, AMOTL2, MET, IFNGR2, ERBB2, NF1, LRP1

Column: 13059_2025_3846_MOESM2_ESM.xlsx-S6_ColonCancer_-_unweighted-Signature_4
Genes (50): AKT1, EPHB4, RELA, ASCL2, STAT3, STAT6, CXCR2, BRD4, HDAC1, NFE2L2, TBK1, CDK4, IFNAR1, CXCL12, CTNNB1, MAML1, TEAD4, LRP5, HDAC3, CCL11, ITGB1, SMARCA4, CCL7, PTK2, RAF1, PIK3CA, DIABLO, KRAS, JAK1, MYC, TEAD1, CR2, LGALS9, PROX1, SPRY2, SMAD2, CD244, BCL2L1, BST2, PRTN3, YAP1, CDKN1B, CD8A, CREBBP, HIF1A, PKM, CCND1, RB1, BMI1, NFKB1

Column: 13059_2025_3846_MOESM2_ESM.xlsx-S6_ColonCancer_-_unweighted-Signature_5
Genes (50): ZBED2, TEAD1, EGFR, ERBB2, LMNA, JUNB, IFNGR1, STAT6, AMOTL2, LAMC2, ITGB1, CCND1, TCF7L2, MET, RELA, PDGFA, LGR6, TAP2, SERPINA1, GPX3, PPARD, LRP5, PTK2, LAMB3, CD276, FOSL1, PDGFB, ETS1, SMAD2, CEACAM1, ATF3, TEAD4, CXCL1, BRD4, AKT1, PROX1, EPHA2, NFKB2, BAK1, BCL2L1, KRAS, EPHB4, YAP1, TGFBR2, NOTCH1, IFNGR2, CDH1, PKM, MMP7, JAK1

Column: 13059_2025_3846_MOESM2_ESM.xlsx-S6_ColonCancer_-_unweighted-Signature_6
Genes (46): PREX2, TGFB2, HDAC3, FCER1A, FCER2, SRPRB, TGFBR2, KRAS, MTOR, CCND1, TAP2, MPO, IL23A, MFAP5, DIABLO, BCL2L1, BTLA, CLEC4C, TAPBP, NRAS, STAT1, ITGB1, HRAS, BMI1, NLRC5, PDK4, ARAF, SELP, RB1, PIK3CA, PIK3CG, TNFSF9, IFNAR1, GPX3, MUC4, NOS2, ATR, IRS1, BST2, LGALS9, KLRC1, BAK1, TAP1, CSF3, SMAD2, IFITM1

Column: 13059_2025_3846_MOESM2_ESM.xlsx-S6_ColonCancer_-_unweighted-Signature_7
Genes (50): MAP2K1, LDHA, AKT1, HDAC3, RELA, CCR3, NOS3, IFNGR2, PKM, CDKN1A, CEBPB, SMAD2, SHARPIN, IFNG, BAK1, HDAC1, TLR9, DDIT3, LRP1, TP63, TBX3, JAK1, NFE2L2, YAP1, AMOTL2, DIABLO, NRAS, LMNA, SPRY2, KRAS, JUNB, PTK2, BRD4, PGF, IL1R2, EGR1, JUN, ATF3, VEGFB, RORC, CA7, EGF, IGF1, CDK6, STAP1, KLRC1, STAT3, RAF1, FOSL1, TNFSF9

Column: 13059_2025_3846_MOESM2_ESM.xlsx-S6_ColonCancer_-_unweighted-Signature_8
Genes (49): IFNGR2, FGFR2, TAP1, TNFSF10, MUC1, RORC, TAP2, MYC, FGFR3, NOTCH1, MET, EPHA4, PPARGC1A, CD276, SERPINA1, VSIR, CXCL16, EGFR, ITGB1, IRF3, CCL28, TAPBP, CDH5, INSR, ERBB3, STAT3, ERBB2, IFNAR1, LRP5, PKM, PTK2, IL3RA, HDAC1, KIT, LGALS9, FOSL1, BAK1, SPRY2, EPCAM, CTNNB1, CDH1, EPHB4, STAT6, SRC, IFNGR1, PRKCA, ICAM2, CD8A, CD22

Column: 13059_2025_3846_MOESM2_ESM.xlsx-S6_ColonCancer_-_unweighted-Signature_9
Genes (50): STAT3, DNMT3A, HDAC3, PIK3CA, ATR, SMAD2, TBK1, TCF7L2, IFNAR1, HRAS, APC, AKT2, TGFBR1, TEAD1, KRAS, PMS2, PTK2, MSH3, IKBKB, CDK6, TSC1, PRKCA, STAT6, MAML1, CD276, LRP5, RAF1, TGFBR3, IFNAR2, BRD4, CREBBP, CDKN1B, SHARPIN, YAP1, ICOSLG, BRAF, NF1, RELA, PTEN, LRP6, SMARCA4, IRF3, IGF1R, ARAF, MLH1, BMI1, SRC, BAK1, STING1, BMP1

Column: 13059_2025_3846_MOESM2_ESM.xlsx-S6_ColonCancer_-_unweighted-Signature_10
Genes (50): PPARD, TLR2, CXCL8, EGR1, SOCS3, CXCL12, FOS, JUNB, FCGR2A, FFAR2, CXCL2, CLEC14A, GPX3, NFKBIA, IL6R, TGFBR3, CEBPB, ITGAM, THBD, LRP1, IL1R2, VSIR, LMNA, EGFR, PLA2G2A, ATF3, ACKR3, CSF3R, ITGAX, NRP1, SERPINE1, IL6, IGF1, CTSG, FOSL1, CD14, STING1, MMP1, DUSP1, PDK4, STAT3, S100A9, PTGS2, PROK2, BMP1, COL6A3, KLF2, TGFBR2, ELANE, IL1B

Column: 13059_2025_3846_MOESM2_ESM.xlsx-S6_ColonCancer_-_unweighted-Signature_11
Genes (45): IFNGR2, GPX3, AKT1, PDK1, IFNGR1, ERBB2, SERPINA1, YAP1, DIABLO, CEBPB, NFKBIA, PKM, BRD4, MMP1, LGALS9, CEACAM1, SMAD2, NEDD4, VEGFB, S100A9, CIITA, NOS2, KRAS, COXFA4L2, BAK1, MAML1, TBX3, BCL2L1, TAPBP, MYBL2, FZD7, CDK2, CREBBP, CA9, HRAS, HDAC1, RELA, PTK2, LRP1, LDHA, TCF7L2, CTNNB1, MAFB, PLOD2, TMEM37

Column: 13059_2025_3846_MOESM2_ESM.xlsx-S6_ColonCancer_-_unweighted-Signature_12
Genes (50): PDPN, BST2, COL5A1, STAT3, JAK1, NFE2L2, YAP1, ELN, VEGFB, GPX3, FAP, ZEB1, CAV1, PDGFRA, CXCL12, LOX, TGFB1, PDGFRB, AKT3, LMNA, AKT1, SFRP2, ACTA2, FGFR1, CD248, DES, TNC, TGFBR2, IFNGR2, HIF1A, ACKR3, MYH11, NRP1, VCAM1, ITGA5, ITGA1, ITGB1, MFAP5, CCL2, FZD7, FBLN1, DUSP1, AMOTL2, SMOC2, TGFBR1, PLOD2, WWTR1, COL11A1, TGFB3, LRP1

Column: 13059_2025_3846_MOESM2_ESM.xlsx-S6_ColonCancer_-_unweighted-Signature_13
Genes (50): ROR1, WNT5A, SNAI2, TNFSF4, AKT3, MMP11, YAP1, CD276, TNF, IRS1, CHEK2, CD19, CCL2, FAP, CMKLR1, PLOD2, COL4A1, CD1E, ITGA1, TWIST1, NCAM1, PDGFRB, TNC, COL5A1, ITGB1, ZEB1, CD248, ANGPT1, MMP2, CSF1, FLI1, FZD7, ITGA4, PDGFRA, COL11A1, FABP2, FGFR1, TGFB1, PDPN, COL6A3, FBLN1, COL1A1, VCAM1, SMO, BMP1, AMOTL2, TGFBR1, LRP1, HGF, TEAD4

Column: 13059_2025_3846_MOESM2_ESM.xlsx-S6_ColonCancer_-_unweighted-Signature_14
Genes (50): RORC, MAP2K1, NOS3, NFKB1, GZMB, JAK1, IFNGR2, BMI1, CEBPB, SMAD2, PTK2, HDAC1, BST2, IDH1, DNMT3A, NRAS, ASCL2, PTEN, KRAS, CXCL16, CX3CR1, STAT5A, RAF1, BRD4, SOD2, TP53, SRC, CDK6, PPARGC1A, KITLG, VEGFB, BAK1, HDAC3, SOX2, CD207, RELA, BCL2L1, DIABLO, BAX, AKT1, STAT3, IFITM1, HIF1A, NFE2L2, YAP1, HRAS, SHARPIN, LMNA, LGALS9, CDK4

Column: 13059_2025_3846_MOESM2_ESM.xlsx-S6_ColonCancer_-_unweighted-Signature_15
Genes (50): BRD4, CDCA7, MSH2, DNMT1, IFITM1, CDK4, MYC, ESCO2, MSH6, EGFR, KITLG, SPRY2, CCND1, MSH3, E2F1, PTK2, DIABLO, NFKB1, MYBL2, NEDD4, SMAD2, HDAC1, MCM2, CDK2, HDAC3, BRCA1, CCNE1, NFE2L2, EZH2, BMI1, CHEK1, RAF1, MAP2K1, BST2, BAX, HRAS, HIF1A, YAP1, CHEK2, ATR, MLH1, SRPRB, AKT1, RB1, MCM6, EPHB4, TEAD4, SMARCA4, RELA, PCNA

Column: 13059_2025_3846_MOESM2_ESM.xlsx-S6_ColonCancer_-_unweighted-Signature_16
Genes (50): JUNB, HIF1A, NFKB2, TGFBR1, NFKBIA, LAMP3, CD274, CXCL10, WWTR1, CXCL16, BRD4, BMP1, CEBPB, MAP2K1, NFKB1, CXCL2, CXCL1, CX3CL1, IDO1, PPARD, STAT3, TNFSF10, JAK1, ADAMTS4, CCL3, CCL22, BST2, IL4I1, IL23A, CXCL11, CCR7, NFE2L2, TNC, IFNGR1, ATF3, CD83, IL6, AKT1, TAPBP, IFNGR2, STAT5A, PDPN, RELA, STAT1, TAP2, CCL2, ICAM1, SOD2, LGALS9, CXCL9

Column: 13059_2025_3846_MOESM2_ESM.xlsx-S6_ColonCancer_-_unweighted-Signature_17
Genes (50): PRKCA, CDH5, INSR, STING1, LRP5, IRF3, SPRY2, CDCA7, TGFB3, LAG3, CDH1, CREBBP, STAT5A, BRD4, TAP2, NOTCH1, ITGB1, TAP1, AXIN2, TAPBP, JAK1, ASCL2, EPHA2, KLRG1, SRC, NF1, STAT6, FGFR3, LRP1, ICAM2, MYC, BST2, ERBB2, CD5, MMP11, ENG, CDK4, ERBB3, EPHB4, IGF1R, CD276, EGFR, ITGA1, CTNNB1, EPHB3, BMP1, TBX3, TCF7L2, TP53, HDAC1

Column: 13059_2025_3846_MOESM2_ESM.xlsx-S6_ColonCancer_-_unweighted-Signature_18
Genes (44): ITGAX, CD40, HIF1A, MAFB, CX3CR1, CSF1R, CCR1, DUSP1, C1QC, AKT1, IL4I1, TLR1, LGALS9, CXCR4, FCGR2A, CXCL9, PDK4, CSF2RA, CYBB, TMEM37, TLR2, PTPRC, ITGB2, LYZ, ITGA4, HAVCR2, TGFBR1, GPX3, NRP1, MSR1, FCGR3A, CD4, IFNGR2, SERPINA1, ITGAM, CD14, CIITA, CD86, TREM2, LRP1, CMKLR1, MRC1, CD163, IFNGR1

Column: 13059_2025_3846_MOESM2_ESM.xlsx-S6_ColonCancer_-_unweighted-Signature_19
Genes (49): ICAM3, CCL5, CSF1, MS4A1, CD3E, CD2, STAT5A, TNFRSF13C, TGFBR2, GATA3, ETS1, ITK, ZAP70, NKG7, CXCR6, CD22, CD5, NFKB2, CDKN1B, PTPRC, GZMA, BCL2, CXCR4, CCL4, IKBKB, ITGB2, TGFB1, CREBBP, STAT4, CD3D, TIGIT, BRD4, FOXP3, GZMB, CTLA4, KLRK1, IL2RB, CD8A, NOTCH1, CCR4, CTSW, TGFBR1, ITGB1, GNLY, ITGA4, NCOR2, JAK1, TAPBP, IKZF2

Column: 13059_2025_3846_MOESM2_ESM.xlsx-S6_ColonCancer_-_unweighted-Signature_20
Genes (50): IKZF2, HIF1A, ADAMTS4, TNC, TNFSF4, WWTR1, TEAD1, ETS1, FAP, TGFBR1, HGF, FGFR1, TMEM37, YAP1, TNF, TNFRSF9, VCAM1, FZD7, ITGA5, TGFB3, BMP1, IL6, PDGFC, LOX, CSF1, AKT3, PLOD2, SERPINE1, CCR7, TLR2, CMKLR1, RORC, ITGB1, COL5A1, LRP1, FGF1, VEGFC, TGFB1, ICOSLG, FN1, PDPN, BRD4, HAVCR2, NF1, ITGA1, NRP1, COL11A1, GZMK, COL6A3, SNAI2

Column: 13059_2025_3846_MOESM2_ESM.xlsx-S6_ColonCancer_-_unweighted-Signature_21
Genes (50): CDH1, CTLA4, CREBBP, SMAD2, TEAD1, LGALS9, SOX9, HDAC3, BCL2L1, EGF, CDK4, ERBB3, PTK2, IGF1R, KRAS, RELA, EPHB4, STAT6, ASCL2, EPCAM, YAP1, PDGFA, SMARCA4, AXIN2, CDKN1B, TEAD4, TGFBR2, CR2, ERBB2, SPRY2, CTNNB1, CCND1, BMI1, TBX21, HDAC1, AKT1, TGFBR1, BRD4, CX3CL1, MAML1, LRP5, NOS3, CXCL12, NFE2L2, PKM, JUN, LGR6, SHARPIN, DIABLO, MYC

Column: 13059_2025_3846_MOESM2_ESM.xlsx-S6_ColonCancer_-_unweighted-Signature_22
Genes (50): ERBB3, BMP1, NOTCH1, DDIT3, NF1, BAK1, RELA, IRF3, FZD7, TSC1, SLC26A3, AKT2, PDGFA, EZH2, CEACAM1, ERBB2, LAMB3, PPARD, TBX3, EPHA2, TNFSF9, ATF3, NFKB2, RORC, CREBBP, FGFR3, PDK1, VEGFA, PRKCA, LRP1, INSR, BRD4, WNT3, PLOD2, STAT6, LRP5, ACKR3, AMOTL2, EPHB4, BRCA1, IFNGR1, IFNGR2, CEBPB, PTK2, NEDD4, IL6R, TCF7L2, TEAD1, AKT1, IKBKB

Column: 13059_2025_3846_MOESM2_ESM.xlsx-S6_ColonCancer_-_unweighted-Signature_23
Genes (50): SPRY2, NFE2L2, ACKR3, LAMB3, WNT3, INSR, LRP5, RAF1, ERBB3, PIK3CA, TMEM37, IGF1R, KRAS, IFNGR1, APC, BRD4, TGFBR2, PDGFA, DIABLO, NOS2, PTK2, SLC26A3, SRPRB, NRAS, NEDD4, YAP1, MSH3, LRP6, ERBB2, IRS1, LGR6, IFNAR1, CDKN1B, PTEN, TNFSF10, ITGB1, CDH1, SMAD2, EGFR, TBK1, MYC, RB1, ATR, EPCAM, FZD7, IFITM1, SLC13A3, CREBBP, TAPBP, IKBKB

Column: 13059_2025_3846_MOESM2_ESM.xlsx-S6_ColonCancer_-_unweighted-Signature_24
Genes (50): ADAMTS4, VWF, PREX2, ANGPT2, ITGA1, FLT1, COL4A1, AKT3, EPHB4, ENG, JUNB, CDH5, PDGFA, NRP1, TGFB1, PECAM1, CD248, LMNA, PTK2, CAV1, NOTCH1, NOS3, ITGB1, ITGA5, HDAC1, INSR, KITLG, BMP1, KDR, WWTR1, CLEC14A, TGFB3, PDGFRB, SERPINE1, PDGFB, ZEB1, CD40, HIF1A, FLT4, SOCS3, TGFBR2, MMRN2, PGF, PLVAP, JAK1, CD276, DUSP1, ACKR3, THBD, ETS1

Column: 13059_2025_3846_MOESM2_ESM.xlsx-S6_ColonCancer_-_unweighted-Signature_25
Genes (50): BRD4, PKM, TAPBP, NFKB1, SOX9, STAT6, CREBBP, JAK1, AKT1, XBP1, INSR, SERPINA1, ERBB3, NFE2L2, BAX, MUC2, YAP1, EPHB4, EPHA2, BAK1, CDH1, HDAC1, BCL2L1, CLCA1, CDKN1B, ITGB1, EGFR, CDK4, STAT3, STAT5A, MAML1, RELA, ERBB2, NOTCH1, CTNNB1, SRC, TEAD1, TCF7L2, SPRY2, MET, LRP5, LMNA, PTK2, TAP2, EPCAM, IDH1, LGALS9, MSH3, MYC, IFNGR1

Column: 13059_2025_3846_MOESM2_ESM.xlsx-S6_ColonCancer_-_unweighted-Signature_26
Genes (50): TEAD1, PIK3CA, HDAC3, TGFBR1, JAK1, CCND1, TGFBR2, DIABLO, NFE2L2, NOTCH1, SRPRB, LRP5, IGF1R, PRKCA, PTK2, BMI1, IFNAR1, ERBB2, ASCL2, EPHB4, ITGB1, MSH3, CDKN1B, ATR, LGR6, IFITM1, PROX1, RB1, BRD4, MAML1, SMAD2, TBX3, NFKB1, CDK4, SPRY2, CD276, PKM, TGFBI, AKT1, CTNNB1, CREBBP, STAT6, YAP1, TAPBP, HDAC1, HIF1A, RELA, SERPINA1, BST2, LMNA

Column: 13059_2025_3846_MOESM2_ESM.xlsx-S6_ColonCancer_-_unweighted-Signature_27
Genes (50): IFNAR1, FASLG, NOTCH1, PRKCA, LGALS9, CDK4, LAMB3, TCF7L2, BRD4, MET, ERBB2, CTNNB1, IFNGR1, AXIN2, JUN, YAP1, TGFBR3, PDCD1, CCR6, HDAC1, ERBB3, NFKB1, CDK6, STAT6, MSH3, IFNGR2, PKM, ITGB1, LRP5, AKT1, TAPBP, CDKN1B, PTK2, ASCL2, INSR, EPCAM, CREBBP, MARCO, IGF1R, JAK1, RELA, STAT3, FGFR3, EPHB4, XBP1, LRP1, IRF3, PRF1, CDH1, ICAM2

Column: 13059_2025_3846_MOESM2_ESM.xlsx-S6_ColonCancer_-_unweighted-Signature_28
Genes (50): ERBB2, IFNGR2, SOX2, MMP11, CDKN1B, PTK2, EPHB4, VEGFB, RORC, IRF3, TNFSF10, JUN, PRKCA, CDH5, TGFBR3, PGF, FGFR1, DNMT3A, FGFR3, TGFB3, TAPBP, ASCL2, CDCA7, PLA2G2A, LGR5, BMP1, PROX1, SOD2, INSR, ERBB3, CDK6, TCF7L2, RGMB, BCL2, FGFR2, EGFR, STAT6, STAT5A, SMOC2, LGALS9, NF1, TP53, IGF1R, CDK4, NFKB1, YAP1, EPHA4, LAMB3, BST2, ITGB1

Column: 13059_2025_3846_MOESM2_ESM.xlsx-S6_ColonCancer_-_unweighted-Signature_29
Genes (47): ICAM2, PDK1, ITGB1, SRPRB, TAP2, TAPBP, ICAM3, LRP1, CREBBP, BMI1, TGFB1, XBP1, IFNAR2, DERL3, VEGFB, POU2AF1, CD79B, IFNAR1, JAK1, IFNGR2, CD19, AKT1, TNFRSF13C, CXCR4, MZB1, RAF1, TNFRSF17, HIF1A, CD27, PECAM1, CDKN1B, FCRL5, IRF4, TMEM59, SOCS3, RELA, TMEM37, CD79A, BCL2L1, IL6R, INSR, PIK3CG, VSIR, BST2, NFE2L2, BRD4, STAT3

Column: 13059_2025_3846_MOESM2_ESM.xlsx-S6_ColonCancer_-_unweighted-Signature_30
Genes (50): CREBBP, CDKN1B, YAP1, MAML1, AURKB, TAP1, CTNNB1, HIF1A, MET, NFE2L2, SPRY2, AKT1, MYC, MKI67, AURKA, EGFR, BUB1, TEAD4, LMNA, PLK1, SMAD2, PKM, FOXM1, BRCA1, NOTCH1, EPHB4, CHEK1, BIRC5, RAF1, MLH1, DIABLO, CHEK2, MYBL2, HDAC1, CCNB1, HRAS, BAK1, ASCL2, BRD4, NFKB1, CDK2, CDCA7, TEAD1, EZH2, RELA, SRPRB, PTK2, ATR, NRAS, TAP2
